Paper: PMC13714876
Gene lists read by software from the paper's tables and supplementary files (Rummagene). Names were converted to human gene symbols, whatever the organism studied; row order is not kept.

Column: ActaDv-106-0626-s0002.pdf-0-Gene
Genes (10): AXIN1, CACNB2, EN1, ENO1, HOPX, NRN1, PTP4A2, SASH1, SDK2, TAP2
